Paper: PMC10684639
Gene lists read by software from the paper's tables and supplementary files (Rummagene). Names were converted to human gene symbols, whatever the organism studied; row order is not kept.

Column: 41597_2023_2748_MOESM2_ESM.xlsx-Table_S3-Unnamed_4
Caption: 7 studies were eligible for the meta-analysis (see flow diagram for inclusion/exclusion criteria Fig. **S1**)  Supplemental Tables
Genes (154): CDH1, SLC44A1, NECTIN2, CD74, JAM2, CEACAM6, NECTIN1, PLAUR, CD82, CD36, CD7, ITGB1, ITGA5, GP5, CD53, SLAMF6, CEACAM8, CD5, LAIR1, ITGA1, BST1, ATP1B3, CD99, CSF1R, SIRPB1, PTGFRN, CD6, ABCB1, SIGLEC7, BST2, LRP1, CD81, CD40LG, NCAM1, ART4, CLEC4A, CCR6, CD28, CD109, CD247, NGFR, EVI2B, CLEC4M, CCR1, ENTPD1, MME, CD84, VCAM1, CD72, THY1, TFRC, ALCAM, KLRB1, SELL, THBD, SEMA4D, CD93, NRP1, SEMA7A, CD22, IL3RA, MSR1, RHCE, IGLL1, CD14, IL6ST, ITGB3, CR2, GYPC, CD300LF, SIGLEC9, ACKR1, ICAM4, CD101, ITGB2, SLC4A1, CD2, FGFR2, PTPRC, CDH5, FCAR, ACE, TLR2, CD48, BCAM, JAG1, RHD, CXCR1, CLEC12A, LAMP2, ENPEP, TSPAN7, CD63, CD40, CD209, CD58, IFITM1, CD177, TREM1, GP9, ANPEP, CD47, ITGAV, PI16, CD151, CD46, NT5E, CR1, KDR, FAS, CD9, KEL, CCR5, SELP, SELPLG, CD19, CD34, ADGRE2, CD37, ICAM1, IFNGR1, GYPA, INSR, C5AR1, GGT1, CD59, ITGB4, ITGA2B, CD69, ADAM10, F11R, MCAM, ICAM3, PRNP, CD33, SDC1, PVR, ITGA6, SPN, CD68, DPP4, FCGR3B, CD226, LAMP1, PLXNC1, CD44, CD4, BTLA, PECAM1, ICAM2, IGSF8, CD55, S1PR1, PTPRJ
